Paper: PMC12311696
Gene lists read by software from the paper's tables and supplementary files (Rummagene). Names were converted to human gene symbols, whatever the organism studied; row order is not kept.

Column: ao5c02807_si_001.pdf-6-PML
Genes (23): HLA-DMA, SFSWAP, VPS28, UBE2A, GRWD1, CDCA5, CKAP4, TNRC6B, YWHAQ, MRPL42, NDUFA8, CHMP3, ACP1, RAD18, REXO2, LARP7, RAI14, NOL8, HLA-B, REPS1, CTSB, PHLDB1, VSNL1

Column: ao5c02807_si_001.pdf-7-GOLGA4
Genes (25): RCN1, CTSZ, ILF3, CROCC, CRELD2, FOXJ2, RNF20, TACC3, SASS6, XRCC1, CKAP2, MAP1B, CHAF1A, NUP62, LZTS1, NKAP, UBE2H, TAGLN3, PIBF1, PLD3, TMPO, FOXO3, ATG3, DNASE2, NUP153

Column: ao5c02807_si_001.pdf-8-SRSF8
Genes (23): MBD1, BCAR1, APC, INCENP, LRP1, PDCD4, CCP110, HSPB1, NUMB, LIMCH1, BLM, TIMM8A, MPRIP, DNAJB2, TACC1, COX6B1, JUN, HLA-C, FAIM, CGN, NEXN, NHERF1, ACBD5

Column: ao5c02807_si_001.pdf-9-MPHOSPH6
Genes (26): MYBL2, HMGN1, MRPS18B, URM1, SSB, GRIPAP1, PCBD1, TOR1AIP2, OGFR, TNFRSF10B, ATP5PD, RPRD1B, TOP2A, SORBS2, TCERG1, REXO4, MAGED2, ITGA3, SRI, ERO1A, COTL1, PRC1, CHAMP1, PALM2AKAP2, RBM25, RAN

Column: ao5c02807_si_001.pdf-10-WASL
Genes (24): BRD8, HABP4, CHMP6, NCOR2, PRKCSH, LIMA1, PEA15, ECE1, MRPS26, LMNB1, HLA-DRA, NCKAP5L, VPS25, LARP1, ICAM1, VPS37B, SKP1, MOCS2, MAP1A, RCC1, SAP130, GOPC, BAX, CSRP2

Column: ao5c02807_si_001.pdf-11-FOSB
Genes (24): BCL7C, TMED8, FAM169A, DFFA, DDB2, URI1, ANLN, RTF1, FTL, MRPS28, EIF4E, KIF11, DNAJC2, BCL9, RGS3, PRPF3, PACSIN2, NDUFB9, FEN1, CD70, IFIT3, CAVIN3, AIRIM, PSME2

Column: ao5c02807_si_001.pdf-12-DBN1
Genes (24): PCBD2, MAFF, C1orf50, CEMIP2, TRIOBP, PDLIM5, KANK2, FAS, MEA1, SLAIN1, FNBP1L, PPP1R8, CLSPN, TIE1, CLTB, HDDC2, SPECC1L, FHL3, RNASEH1, NAPA, GMNN, GADD45GIP1, CDC5L, SCARB1

Column: ao5c02807_si_001.pdf-13-CNOT2
Genes (26): PGAM1, MRPL41, MSI2, ZFYVE19, LMO7, TSLIG3B, PEBP1, KAZN, CDC50A, VIM, RRM2, ZNF346, MACROH2A1, TOM1, TUFT1, FAM117B, RPE, PALM2AKAP2, NUDT5, AKAP12, VMA22, BLOC1S6, IFI35, RPA2, FDXR, LMCD1

Column: ao5c02807_si_001.pdf-14-WDR1
Genes (24): CD55, CBX1, LRRC59, STXBP4, FXR2, TTC19, HAUS1, BSDC1, NDUFB5, TPX2, FAM162A, GCSH, ULBP2, BZW2, LMNA, TIMM8B, MAP7D1, IRF2BP2, PTMA, KRR1, GULP1, RCN3, PDIA3, MRPL13

Column: ao5c02807_si_001.pdf-15-TRIP6
Genes (24): PHF10, SYNPO, CHERP, YWHAH, KIAA1191, RPL19, PRPF38A, NECTIN2, ZNF446, GOLIM4, TSFM, SOD1, RPRD1A, ALDOA, CBX3, SNRPA, TIMP3, NSMCE4A, EPHB4, NES, COX5A, RAPH1, RPL37A, DNAJC17

Column: ao5c02807_si_001.pdf-16-SUPT7L
Genes (24): MIA3, EMC8, YWHAB, RABIF, CAPS, CANX, CPSF7, SKA3, CALR, CXXC1, BCL2L1, ITFG1, SETD7, CSRP1, TAB3, TPBG, SEZ6L2, NPTN, COA7, NDUFS4, MRPL24, POLR1H, KIF2C, PITPNB

Column: ao5c02807_si_001.pdf-17-HMCES
Genes (24): CCNA2, HSBP1, PPID, DNAJC7, POLR3G, PDCD10, IGF2R, ITGA5, PLIN3, WDR70, NCOA5, DNAJC3, SIX1, NDUFB8, TESC, MAVS, ATXN2L, DPF2, SLC31A1, PIH1D1, UBFD1, EIF5, NUDC, BAG2

Column: ao5c02807_si_001.pdf-18-SAFB2
Genes (23): SASH1, DHFR, CSNK2B, EEF1D, P4HB, FRMD4A, FABP5, ACBD7, RBM38, PSMD7, RANBP1, RALY, CMPK1, LYPLAL1, XPC, MAN2B1, AAGAB, HGH1, NFATC2IP, LPXN, GPATCH11, DLGAP4, RABEP2

Column: ao5c02807_si_001.pdf-19-TRIR
Genes (24): HLA-A, MYL9, CEP131, HROB, PAK1, BST1, ZNF512B, GUK1, HAUS8, ZCCHC9, PLXNB2, TOM1L1, NGFR, ABI1, PPM1G, CD44, LASP1, TIPRL, PRCP, KIF27, BRD7, ZC2HC1A, PDLIM4, MAGEA10

Column: ao5c02807_si_001.pdf-20-LZTS2
Genes (24): RNASET2, CDK5RAP2, BCAM, RTRAF, SUMF2, PDLIM2, KRT18, TPD52L1, CCDC25, POLR1D, MAPRE1, POU2F3, RRBP1, CHMP2B, WDR55, MESD, U2AF2, UBAC1, PPP1R18, SNRPD2, CLINT1, GYG1, FAM3C, TAX1BP1

Column: ao5c02807_si_001.pdf-21-ISCU
Genes (27): BAIAP2, PPP1R12A, PTK7, IST1, NECTIN1, MRPL58, ING4, FKBP4, TSSC4, RILPL1, ENY2, RAB18, TOR1AIP1, CCDC102A, SH3BGRL3, CNOT3, CD2BP2, CKB, SLC30A1, RBM34, YAP1, CDCA8, SPECC1, LLPH, RPS12, HSPA5, DENR

Column: ao5c02807_si_001.pdf-22-CEP170B
Genes (8): TRAFD1, HIKESHI, MANF, EIF4B, BCAS2, SREK1, RRP1, POMK

Column: ao5c02807_si_001.pdf-24-SPATA5L1
Genes (26): TRIP12, TMED10, DNAH11, PTPN9, CSDE1, TXNL1, KIF20B, DDX39A, QRICH1, GPHN, H2BC1, STT3B, LRRC40, TMX2, SSR3, OXSR1, PUS7L, METTL16, CDC123, SNAPC4, USP34, ADSS2, OSTC, CHD1, RASA1, ZKSCAN4

Column: ao5c02807_si_001.pdf-25-EIF3F
Genes (26): MACF1, ASNS, MALT1, XAB2, COASY, STK38L, SIN3A, PPP2R1A, RFC5, UBA5, SRBD1, HECTD4, DERL1, PFAS, CHD9, SP2, LRRCC1, CCT4, GEMIN2, GPAT3, TUBAL3, WASHC5, ACSL1, DCAF1, SUPT6H, DIMT1

Column: ao5c02807_si_001.pdf-26-POLR2A
Genes (25): SBNO1, DDX47, NOC3L, ELAC2, ZBTB21, PPP2R5E, JMJD1C, LTN1, RAB3GAP1, RANGAP1, MGRN1, ECPAS, EXOSC1, ELP5, INPP4B, ELMO2, TKFC, NKAPD1, ARMC5, DHX30, ZNF219, TIMM10, SRSF2, CSNK2A1, TMEM222

Column: ao5c02807_si_001.pdf-27-TRIM41
Genes (29): PLK1, KDM5B, NOA1, GALNS, PAK4, RAB43, TBCE, DHPS, RRN3, CAMK2G, MCM5, RGP1, CREBBP, DUS3L, TPM2, CAP2, TSHZ2, SCML2, AFG2A, ATG9A, LRPPRC, COPG2, NUDT16L1, XRCC6, ARAF, IPO5, DHX16, H2BC18, FAF1

Column: ao5c02807_si_001.pdf-28-TUBB3
Genes (26): PAPOLG, COX7A2L, BICRA, GFM2, ZNF385A, NFIC, DDX55, DARS1, SLC25A13, MTHFD1L, EMC9, POLR1B, TIMELESS, BCOR, VPS51, YME1L1, EIF4A1, BRCA2, SCAF8, HRAS, C2CD5, PPP2R5D, CUL3, ZNF146, ATP5F1B, EXT2

Column: ao5c02807_si_001.pdf-29-USP39
Genes (25): VPS11, ATAD5, XTBD1, PRAF2, MBOAT7, HSPA8, HYLS1, ZMYM5, COA5, PARP12, UBE4A, BCAR3, GPS1, ATP5PF, TMEM43, SLC25A12, FBXO7, ZWILCH, DLST, FARSA, VAC14, AQR, OGT, FASTKD5, MAP4K4

Column: ao5c02807_si_001.pdf-30-EXOC2
Genes (26): APAF1, WDR91, CNOT1, SACS, HSP90AB1, PSMC2, GBF1, MARS1, SMCHD1, MCMBP, POLD1, ACAA2, FOXD3, EIF3L, SUPV3L1, NHLRC2, TEFM, ZW10, APPL1, MLH1, ULK1, TEX10, WDR46, CYFIP1, NOL6, DDX28

Column: ao5c02807_si_001.pdf-31-TIMM17B
Genes (28): MAP4K5, GNA13, MTREX, KIF14, PTPRA, EHD3, SRCAP, VIRMA, BRAT1, LCMT2, COMMD3, ARF4, AKIRIN2, SEC24C, ABCB10, ABCF2, HDAC3, RBL1, PGD, CCAR2, LRWD1, ATP2C1, PPP6C, USP9X, ARHGEF2, PRUNE1, MVP, SH3GLB1

Column: ao5c02807_si_001.pdf-32-NCAPD2
Genes (28): DHX37, BTAF1, ATP1A1, FLOT1, UCK2, CRYBG1, ACTL6A, UTP20, CDC27, EIF3E, GTPBP1, POTEE, RPL10, GTF2H4, XXYLT1, RAB5B, GNAI3, HECTD1, VPS16, MET, TIMM50, STAT3, H1-10, SEPTIN6, ANAPC4, MTA1, TENT4B, PYGB

Column: ao5c02807_si_001.pdf-33-COPS6
Genes (27): TRIO, DDX51, SPAG9, THOC6, GBA1, ORC3, CHD8, ATP6V0A1, CDYL, SLC6A6, NT5C2, MCM2, GTF3C4, KYAT3, ATM, RARS1, ACADVL, KANSL3, TSR1, SPNS1, CPNE3, DDX3X, KDM1A, TLE4, FARSB, EIF2B3, SENP3

Column: ao5c02807_si_001.pdf-34-L2HGDH
Genes (30): DDX52, WDR74, PSMD12, MAP2K6, TMA7, PIAS2, NIPBL, NOL10, ZC3HC1, DYNLL1, GPCPD1, PDCD6IP, TSEN34, VWA8, NIBAN2, AHCYL2, SLX4, RANBP2, GNL3L, DPP3, RBM12, DYNC1LI2, XPO7, MSH6, ARL6IP5, THOC2, PMS2, AARS2, HTRA2, SCD

Column: ao5c02807_si_001.pdf-35-ZCCHC4
Genes (30): SYT11, LONP1, PEPD, FLII, RETREG1, R3HCC1, ATG7, KDSR, CHD1L, MAN2A1, ACACA, RPS27, CCT2, EFL1, DHX8, FASN, FH, BAZ2A, RABGGTA, SCFD1, MPG, ABCE1, CDK9, ANKRD17, TBC1D13, NCDN, PLEC, COG1, NAT10, LDAH

Column: ao5c02807_si_001.pdf-36-EHMT1
Genes (27): EIF2B2, NNT, PDS5A, MCM6, XPO4, POP1, EFTUD2, PAPOLA, URB2, USP47, SMG8, TUBGCP3, ALDH3A2, EIF3C, FAM120A, EXOC5, TSC1, HIP1, TFRC, HDGFL3, CPSF2, THUMPD3, HADHA, MYH9, MYO1F, RNF111, FRYL

Column: ao5c02807_si_001.pdf-37-GOSR1
Genes (29): EIF2B1, CLK3, PSMB2, RP2, RPS6KA3, PUF60, BPTF, SPTLC2, USP48, TYMS, NLN, PTPA, SRPK2, KDM5A, SEC24B, TBL3, COG4, PTK2, TFB2M, ACTR6, INTS1, ARMC8, AKAP1, ARB2A, CKAP5, EMC1, UBR4, L3HYPDH, SMCR8

Column: ao5c02807_si_001.pdf-38-MTPAP
Genes (27): MTM1, PPP1CC, THNSL1, PRR12, HEATR5B, AP1G2, RO60, MSH3, ARFRP1, ACD, TUBG1, AGPS, ZNF592, SSR1, POTEF, PPP3CA, RANBP6, PPP4R1, CASP8, CAND1, COG7, DNAJC13, PHIP, SMARCA5, SERPINB1, PKN2, CPNE1

Column: ao5c02807_si_001.pdf-39-MED13
Genes (31): ZC3H3, UPF2, CDC16, PDCD11, EMC4, MGA, AARSD1, UBA1, KPNA6, VARS1, ROCK2, SRPRA, RDH11, GCN1, MICAL3, CDK1, SCYL2, KYNU, TFDP1, PSMB1, EXOSC10, CNOT10, NARS1, TFCP2, TMEM245, HACL1, MTR, DIAPH1, INTS4, PPP1R3D, APOB

Column: ao5c02807_si_001.pdf-41-MRPL42
Genes (21): SSB, LSS, MGMT, PRKAR1A, B4GALT5, APOB, SDC2, CLIC4, HSD17B7, ALDOC, TOM1, IDI1, ACSS2, ST8SIA4, CKAP4, SLAIN1, ZBTB7A, SLC31A1, SCD, SFRP1, CD109

Column: ao5c02807_si_001.pdf-42-MVP
Genes (15): MIMS1, STX8, KYNU, EPS8, ITGA1, IL6ST, RAB11FIP5, MVD, PDE3A, ITFG1, TMX2, AGRN, EMILIN1, BLVRB, ITM2B

Column: ao5c02807_si_001.pdf-48-TES
Genes (19): DUS3L, BDP1, AKAP13, POLA1, CDCA2, KIF11, CAMK2G, MALT1, PLIN2, SKA1, GINS2, BCL3, AXL, MIDEAS, MACF1, ELL, TERF2, HMGN3, RACGAP1

Column: ao5c02807_si_001.pdf-48-Testin
Genes (10): TERF2, BCL3, DUS3L, MALT1, AXL, AKAP13, KIF11, POLA1, ELL, CDCA2

Column: ao5c02807_si_001.pdf-75-Unnamed_0
Genes (13): NIBAN1, MMADHC, ADRM1, QRICH1, INAVA, ARG2, MPRIP, CENPH, SAPCD2, LENG8, CDC20, NSD3, KMT2A

Column: ao5c02807_si_001.pdf-77-CDH13
Genes (22): SLC6A6, ITFG1, TGOLN2, PBXIP1, FAM234A, NCOA3, CYP51A1, SERF2, ZKSCAN4, MAF, MRPL27, B4GALT5, SPRY2, LSS, IFT74, APOE, DNAJB9, VAT1, SFRP1, SLC39A10, ZRANB3, RPL35A

Column: ao5c02807_si_001.pdf-78-MID1IP1
Genes (19): HABP4, SNCA, CD109, NDUFAF4, GRN, MPG, MPLKIP, GEMIN2, FOXD3, SAPCD2, APOC2, CDR2L, RETREG1, AAGAB, EID2, ADGRG1, KDM5B, N4BP2L2, ST8SIA4

Column: ao5c02807_si_001.pdf-79-EID1
Genes (23): H2BC18, ANKRD16, DNAJC1, AMOTL1, DAG1, ERMP1, WASF2, DUSP4, GRAMD1B, TRMT1L, PDE3A, DHCR24, NIPBL, CKS2, APOC3, ITIH2, IL13RA1, EML3, TUT1, RRP36, ZNF608, VGLL4, MVP

Column: ao5c02807_si_001.pdf-80-TMX2
Genes (16): NHSL1, NUCB1, HSPA13, LSM1, NDUFS5, TBL1XR1, SEMA3C, EPS8, MON2, SDC4, MGRN1, ELF2, MVD, MCFD2, ADAM10, MAP2K6

Column: ao5c02807_si_001.pdf-82-SGO1
Genes (23): SPART, RAI14, AFAP1L2, HADH, GPSM3, CKAP2, INCENP, POLR1C, CGN, DPYSL3, GPRIN1, MICALL1, STK10, KIFC1, MTPAP, TACC3, PRC1, TULP3, UAP1, PHLDB1, RECQL, RACGAP1, EPB41L1

Column: ao5c02807_si_001.pdf-83-PPME1
Genes (23): CBX2, EXOSC1, PNP, FOSB, KIF23, TAGLN3, CDK5RAP2, SH3BGRL2, DDX3X, LIMCH1, SPICE1, DIDO1, RBMS2, MPRIP, TOE1, RPL10, KIF22, YWHAH, ECM1, PARD3, SCRIB, RBBP5, SNX1

Column: ao5c02807_si_001.pdf-84-SFN
Genes (24): PCLAF, ANXA2, VPS28, CDCA5, DLGAP5, HSPH1, CC2D1A, KIAA1217, PPFIBP1, MMP14, PLAT, KLHDC4, WNK1, ACBD5, RAB11FIP1, BAZ1B, MYBL2, CASP8, TRIP6, NCKAP5L, TGM2, CCNB1, DSCC1, KIF2C

Column: ao5c02807_si_001.pdf-85-DHFR
Genes (22): SKA3, ADAR, TJP2, EIF4G1, TOX4, RASAL2, LIMA1, RPA3, TP53BP1, DDX5, TPX2, CSNK2A1, SKA2, DNAJB4, NES, ALMS1, NSD2, ELL, PRMT1, CKB, MPHOSPH8, DNLZ

Column: ao5c02807_si_001.pdf-86-CTNND1
Genes (24): PYCR2, CEMIP2, GSPT1, KPNA2, NUP214, ACOT7, KIF14, CNN2, HMOX2, CLPP, POLD3, ADD2, RRM1, DNAJC6, GMNN, CDK2, GPSM1, TSLIG3B, ZFYVE16, UBE2S, GGCT, MAP1S, CALB2, BAD

Column: ao5c02807_si_001.pdf-87-MKI67
Genes (24): PCM1, SPATS2L, UBN1, TARS1, PITPNB, DUS3L, TSC22D2, TRIM28, CLCC1, RABL6, CDCA8, TRIOBP, STRAP, PDLIM2, PPM1F, UCK2, ANXA1, ANPEP, TTK, SMARCC2, FSCN1, ERLIN2, SEC63, CSPP1

Column: ao5c02807_si_001.pdf-88-ZNF598
Genes (20): SPDL1, DDX21, NKRF, GNB4, MNX1, VSIR, EPHA2, RPL28, HPF1, CDC5L, WDR70, KDM2A, DDX46, BCAR1, MRPL47, CDKN2AIP, CHAF1B, POLR2H, VTA1, RPL21
